Paper: PMC9131903
Gene lists read by software from the paper's tables and supplementary files (Rummagene). Names were converted to human gene symbols, whatever the organism studied; row order is not kept.

Column: advancesADV2021006383-suppl1.xlsx-Supplemental_Table_2-Supplemental_Table_S2_Genes_excluded_from_the_expression_analysis
Caption: Click here for additional data file
Genes (66): EPB42 TMSB4Y TGIF2LY BPY2 ALAS1 HBM EIF1AY GYPB SLC4A1 EPB41L4B DAZ2 EPB41L2 BPY2C DAZ4 DDX3Y HBE1 RBMY1A1 HBA2 CDY2A UTY RBMY1F RHAG RPS4Y1 TSPY8 RBMY1E HBG2 HSFY2 HBA1 TSPY1 KDM5D HBB RBMY1J BPY2B EPB41L1 PRY TSPY2 PCDH11Y EPB41L4A TSPY10 HSFY1 USP9Y EPB41L5 HBD HBZ HBG1 ALAS2 TSPY3 EPB41 EPB41L3 RPS4Y2 AHSP ZFY HBQ1 DAZ3 CDY2B SRY PRY2 RBMY1D GYPA NLGN4Y TSPY4 DMTN RBMY1B AMELY TBL1Y HEMGN

Column: advancesADV2021006383-suppl1.xlsx-Supplemental_Table_3-Supplemental_Table_S3_List_of_genes_n_500_used_for_the_hierarchical_clustering_analysis
Caption: Click here for additional data file
Genes (471): ZNF664-RFLNA ADM WT1 CSF1R PROM1 ZNF516 PGGHG CST3 SUCNR1 CENPX RETN DEFA1 PTX3 TRO NKX3-1 KIT CD151 ALDH3B1 STAB1 WASHC3 PRG3 ACY3 KIF13A ITGA2B CDH2 STEAP3 SPINK2 FXYD6-FXYD2 PADI2 NEU4 SBK1 EEF1AKMT3 WASHC5 NECAB1 HFE POMC ZNF496 AZU1 LAPTM4B ZBED6 TMCC2 PTGS1 TWNK PYGL ASIC1 S100A9 ELOB PDGFC S100A12 CYTL1 CD3E HOMER3 UBASH3A HLX PLD1 IRX3 IL7R TYROBP TFEC HOXA9 DUSP8 MMP9 ITGA9 FLT3 NBDY IKZF2 MINDY4 NKD2 SELENOK CRACR2B IL32 NEK6 MAP7 MPO SRXN1 SELENBP1 ADAMTS1 SERPINB2 GP1BB GNAI1 LONRF1 CLEC5A IRAK3 RIOX1 CDA BAALC TLR4 BMP6 MLC1 RNASE3 CENPS KLF4 COL1A2 ZNF154 LEPROT TLR2 DOCK5 VCAN CHST13 IL13RA1 UGT3A2 ZNF595 TP53INP2 CHRFAM7A MDH2 ANK1 LRRK1 EVPL CEBPD ARMCX2 LPAR6 HLA-DMA TCF7 CREB3L3 MSRB3 COMMD8 PNO1 CR2 PTDSS2 LRP3 PPP1R16A DYNLT5 PLBD1 G0S2 VSIR DYSF TENM1 APOC2 SALL2 SLC4A4 RBSN PRAM1 ELOA SERPING1 IGF2BP3 HP SELENOI CTSZ ZNF521 NPR3 KCNQ5 CLU GCSAML FCAR RAPGEF5 GCNA PRXL2C TMPRSS9 KLF11 ENO2 TSR3 ELOC FNDC10 SRGAP2C GPR27 CLC DSE EVA1B IGFBP7 ANKRD9 NDN TRUB2 TCN1 PPP1R26 FGFR1 NR4A3 TIE1 CARD9 HES4 FOXC1 MINDY1 ZNF503 PCDH10 GSTM1 NDST3 S100P MYCN RNASE2 KLHL15 IL18 SCAMP4 AKT3 CCNA1 PALM ARHGAP32 PLPPR3 GGT5 SIRPB2 HPGD HOXB4 CXCL8 SCPEP1 HLA-DQA2 ZBED3 SELENOO NR4A2 STAR WASHC4 TREM1 MINDY2 TFAP4 COL5A1 MAL HSPG2 NECTIN2 CTHRC1 CDH4 EXOC7 EGFL7 PARD3 BPI NIPSNAP3A HIC1 MS4A3 ST8SIA6 PLD4 LAT GRAP2 CEACAM6 GRN CTSL STX11 CNRIP1 CSF2RB THBS1 HLA-DRB1 CPA3 ZNF875 CSTA DEFA1B UNC13B LY86 PRG2 CIITA COL23A1 IGLL1 RIOX2 CLEC11A HLA-DQA1 SLC2A5 DNTT KCNQ1 HEATR3 FXYD2 KLF9 ATP8B4 CLEC12A MICALL2 C8orf88 ELANE SLC45A3 EREG JAG1 TRIM71 ANPEP ZNF711 PDLIM1 MEST PKIA HPGDS ANXA5 KCNA3 ITPRIPL2 LGALS12 DTX1 GATA3 RAB34 KIFBP CAMK4 DEFA4 SLC30A4 PIK3R3 USP44 CABLES1 ARHGEF19 GSN GPT2 SERPINB10 HOXA4 HLA-DPB1 EPX ADD2 NRGN MKRN3 TNS3 AJAP1 CHI3L2 DPY19L2 SLIT1 MAPK12 MACROH2A2 TNIK NSD2 LRG1 CD3G CDKN2A RAB31 S100A8 SIGLEC14 SYNE2 RBP5 PCLAF IMPACT GALNT2 SRGN SLC24A5 RAB44 HCK SELENON SPNS2 MMP8 CD3D DCHS1 ERVK3-1 DSG2 SCN9A VANGL2 COL24A1 HOXA5 DEFA3 SIT1 INTS13 DLC1 ST18 CA2 MME INIP MINDY3 LTBR OBSL1 PRDM16 TRIB1 HOXA10 BMP8B VMP1 RABGEF1 LEF1 PRAG1 NETO1 RAG1 ZNF185 CMPK1 BAMBI CD28 DYNLT2 FCN1 TSPAN7 VSTM1 HHIP MOCS1 FBLN2 TOGARAM1 SCN3A ERV3-1-ZNF117 GATA2 MMP2 CAMP PTAFR MYO7B APP MGST1 MTHFD2L LTK CSF3R MN1 HLA-DQB1 HOXB2 STN1 LCK PTPRD JAM3 PRTN3 TIMM22 LTV1 MPIG6B PROK2 IGFBP5 F13A1 LCN2 HACD2 GABBR1 CHLSN CAVIN1 CFD OTUD4 PRSS57 SIRPA TBC1D3D PAXX NEGR1 COL9A2 ZBTB7B WASHC1 ARHGEF40 CTSG GTSF1 CD36 MEIS1 LTC4S PLCG1 PTGS2 MRNIP PPBP LTF CSF1 MYEF2 ZNF467 ACVR2B CA1 PXDN CRACD GAL3ST4 SOCS2 FITM2 HLA-DPA1 CD74 DTX3 MRE11 EMC2 MEF2C MNDA CD34 PGLYRP1 CEACAM8 HOXB3 SELENOH CD2 XK HLA-DRA CCR9 SIGLEC12 CD1C HK3 GRIK5 ZNF25 TRAT1 SELENOW GXYLT2 HLA-DRB5 RTP5 CEBPA CD247 AK4 ATP8A2 IRS2 LMNA CITED4 HDHD5 RIPK2 MZB1 SHANK1 TENT5A OLIG1 CD33 C1QTNF4 BCL11B REEP6 TNFRSF10D FAT1 ARPP21 ZBTB16 NOTCH3 ZNF296 ZNF197 LDLRAD2 LYZ SH2D1A CD68 PROSER2 ARHGEF10 DHX57

Column: advancesADV2021006383-suppl1.xlsx-Supplemental_Table_4-Supplemental_Table_S4_List_of_genes_used_for_the_hierarchical_clustering_analysis_that_are_specific_for_T-ALL
Caption: Click here for additional data file
Genes (119): FAT1 CR2 RAG1 CD3G DPY19L2 MZB1 FXYD6-FXYD2 MACROH2A2 HOXB3 NETO1 KCNA3 DTX3 COL5A1 DTX1 VANGL2 DNTT AJAP1 SHANK1 SLIT1 SH2D1A ZNF711 LEF1 ZNF595 MEST NKD2 ST18 CCR9 RAB34 SIT1 IL7R CTHRC1 CD3E CLEC11A CAVIN1 PGGHG SCN3A NOTCH3 SLC24A5 CHI3L2 DCHS1 CD247 HOXB4 DSG2 GRAP2 TRAT1 ARHGAP32 MKRN3 RTP5 SCN9A MYO7B PCDH10 C8orf88 ADAMTS1 BCL11B HPGD HHIP PKIA GATA3 SBK1 NDN SLC4A4 ZNF521 ASIC1 AKT3 RAPGEF5 CDH4 GABBR1 SYNE2 GXYLT2 IL32 CD2 CREB3L3 FGFR1 MYEF2 PIK3R3 IKZF2 PTPRD TCF7 TNIK USP44 MME ZNF154 HOXB2 UGT3A2 LPAR6 GAL3ST4 FXYD2 PLCG1 ATP8A2 LCK IGFBP5 CD3D HES4 PXDN NECAB1 UNC13B ENO2 ACVR2B CAMK4 TSPAN7 TRO MAL CD28 TENM1 JAM3 FBLN2 UBASH3A NKX3-1 LAT ARHGEF10 MOCS1 SALL2 SLC30A4 PARD3 CDH2 NDST3 ARPP21 ARMCX2 CD1C
